Paper: PMC10051441
Gene lists read by software from the paper's tables and supplementary files (Rummagene). Names were converted to human gene symbols, whatever the organism studied; row order is not kept.

Column: viruses-15-00625.nxml--Kinase
Caption: sites were identified in E proteins. All JEV strains had 66 identical phosphorylation sites (**Table 3**)  Identical phosphorylation sites in JEV E proteinPKCDNAPKunspPKAATMPKGEGFR
Genes (5): EGFR, ATM, PRKG1, PRKDC, PRRT2
